Paper: PMC6838430
Source: Rummagene, which extracts columns of genes from supplementary tables. Genes are given as human symbols even where the study used another organism, and not in the table's order.

Column: main.nxml--Gene
Caption: by modifying somatic expansion, we genotyped 28 candidate SNPs in the discovery TRACK-HD cohort (**Table 3**)  Genetic modifiers of blood DNA somatic expansion scores of the HTT CAG repeat. Shown is the genetic association data for the six SNPs genotyped in TRACK-HD and replicated in Enroll-HD. Additional details of all the SNPs analysed are provided in Table S7 (appendix). SNPs are ordered by decreasing p-value of their association with the somatic expansion score in the TRACK-HD cohort. Chr: chromosome. A1: minor allele. β: regression coefficient. p: unadjusted p-value. p FDR: p-value adjusted for multiple testing using the Benjamini-Hochberg false discovery rate correction. *Note that in a preliminary analysis using a slightly larger TRACK-HD cohort including four participants with 39 pure CAG repeats (Q1 = 39) and six non-Caucasians, the association between somatic expansion score and rs20579 in LIG1 was p = 0·072, and rs20579 was thus selected for replication in Enroll-HDp FDRFAN1MLH3RP11-481J13.1MSH3MLH1LIG1
Genes (5): FAN1, LIG1, MLH1, MLH3, MSH3
